Paper: PMC6882360
Source: Rummagene, which extracts columns of genes from supplementary tables. Genes are given as human symbols even where the study used another organism, and not in the table's order.

Column: 12920_2019_616_MOESM7_ESM.docx-0-Name
Caption: BSJs of the top 50 most abundant circRNAs in the entire dataset (Additional file **7**)  Additional file 7: Table S1. Custom CodeSet of capture- and reporter probes designed to target regions of 100 bp overlaying the BSJs of the top 50 most abundant circRNAs in the entire dataset. Table S2. The 128 high abundance circRNAs detected in the lesional skin biopsies listed according to average RPM. Table S3. The 285 high abundance circRNAs detected in the non-lesional skin biopsies listed according to average RPM. Table S4. The 148 circRNAs significantly downregulated in the lesional- relative to non-lesional skin. Table S5. The 37 significantly differentially expressed miRNAs among the 137 high abundance miRs
Genes (59): KRT1, DNAJC3, SMARCA5, FBXW7, RPLP0, YPEL2, TRIM35, PNN, GDI2, FNDC3B, GPATCH1, ZNF91, ERC1, AFF1, PCMTD1, QKI, ZKSCAN1, ANKRD12, DEK, CDYL, VCAN, RPL19, ALAS1, PRKD3, CCDC9, SMAD2, SLC8A1, CD44, GAPDH, CSNK1G3, B2M, EXOC6B, ZC3H6, MORC3, TULP4, ASH1L, CCDC66, PARD3, RBM33, CUL5, HIPK3, ZNF609, ARAP2, RBM23, DDX21, FUS, GUSB, SCMH1, ACTB, ERBIN, HNRNPL, MITD1, DHX9, ZMYM4, CAMSAP1, VPS16, SDF4, YY1AP1, ADAR

Column: 12920_2019_616_MOESM7_ESM.docx-1-sense_gene
Genes (115): VPS16, NEIL3, UBAP2, PARD3, DNAJC3, PDS5A, RBM33, SLF2, RILPL1, GDI2, RELL1, FGD6, USP25, MGA, DYNC1LI2, CCDC9, STRN3, HOOK3, PNN, MRPS35, ZKSCAN1, VMP1, ZBTB46, SLC8A1, MORC3, STAM, RAB3IP, CCDC126, MTCL1, ZCCHC7, ZRANB1, WAC, CAMSAP2, STT3B, CSNK1G3, ERBIN, EXOC6B, ANKRD12, ZNF609, PUM1, LPAR3, ZNF362, FNDC3B, FBXW7, GSDMC, YY1AP1, SETD3, ARAP2, N4BP2L2, AFF4, ZC3H6, SPECC1L, ZBTB44, DOCK1, CUL5, CDYL, SCMH1, CHD7, TMEM165, SMARCA5, TULP4, CHD2, SENP6, CDYL2, SLAIN2, ECPAS, ELF1, NFATC3, RPAP2, PRKD3, CREBBP, VCAN, RUFY2, ANKRD17, PCMTD1, SMAD2, MITD1, FOXP1, YPEL2, MAPK1, ARHGEF12, SMG1, FAT1, VRK1, ZNF292, BNC2, UBXN7, NCOA3, STK39, NOP14, METRNL, SPECC1, PDCD11, NUP54, GNB1, CAMSAP1, DDX21, ING5, CD44, AFF1, HIPK3, MIB1, KRT1, ZMYM4, DEK, RBM23, CDK11B, GPATCH1, ASH1L, BCLAF3, SDF4, RSRC1, CCDC66, ERC1, MAN1A2

Column: 12920_2019_616_MOESM7_ESM.docx-2-sense_gene
Genes (239): PDHX, LPAR3, SNRK, ZNF394, GSDMC, SIPA1L3, RMDN3, PTK2, ZC3H6, PHC3, TAX1BP1, UGGT2, VCAN, CCDC66, DYNC2I1, ZNF609, SPIDR, PCMTD1, STAM, RILPL1, YY1AP1, ERBIN, NCOA3, TRNT1, RBM33, SMAD2, ZCCHC7, CSPP1, CUL5, PRKD3, ERC1, GDI2, ANKRD12, CDK11B, UBXN7, SLAIN2, EIF4G3, ZNF292, YPEL2, VPS13C, PCSK5, PTPN13, SDF4, TPST1, MRPS35, ECPAS, BRD10, N4BP2L2, POF1B, MIER1, CGNL1, UMAD1, TRIM35, PICALM, TMEM116, MAP3K4, MTCL1, CD44, HOOK3, RAB23, SHOC2, ZBTB46, PSD3, LIFR, VMP1, VPS13A, AEBP2, TMEM165, SMG1, ZRANB1, FNDC3B, CLIP1, RUFY2, MED13L, PDS5A, OMA1, RANBP9, PPP6R3, FAM13B, CCDC126, EXOC6B, SLK, BBX, EMC2, ARAP2, ARHGAP10, SLC38A1, CDYL2, KMT2E, TULP4, FBXO7, CAMSAP1, VPS16, NFATC3, BCLAF3, RSRC1, UBE2K, HYCC1, SCAF11, ZNF362, EFCAB13, DNAI4, FAT3, SLF2, VAPB, MINDY3, DYNC1LI2, NEIL3, SLC25A24, FAM135A, FARSA, WAC, MAPK1, RPAP2, ZFY, HECTD1, FUNDC1, KANSL1L, NCOR2, ASH1L, CHD2, SIRT5, USP25, ZNF148, STK39, SCLT1, RNF180, SAP130, SCMH1, SENP6, MIB1, RARS1, SDCCAG8, ASAP1, BAZ2B, ASH2L, APLF, SYNE2, UBAP2, TET1, SMARCA5, SLC8A1, TNFRSF19, STRN3, CHD9, SMC1A, RAB3IP, GOLGA1, HNRNPM, PARD3, ELF1, ATP5F1C, MGA, DNAJC3, RBM39, ESYT2, CEP70, FAT1, ILKAP, RABGAP1L, DEK, KIF20B, CDYL, SETD3, DENND4C, RNF169, WDR20, ARFGEF1, SLTM, SLC45A4, BACH1, DOCK1, PALS1, ZMYM4, RCL1, EYA3, RBM23, FOXP1, BPTF, AFF1, MORC3, WDR7, ANKAR, TUT4, KPNA5, ZKSCAN1, DDX21, TMOD3, RELL1, GNB1, AFF4, RNASEH2B, ARHGEF12, MYCBP2, SPECC1, SATB2, CHD7, UBN2, PDCD11, ERICH1, R3HDM1, MSH3, CORO1C, MITD1, ERCC6L2, SP100, CDK8, MAPKAP1, IFT46, PNN, MYOF, HP1BP3, GPATCH1, CLEC16A, MRPL30, FAM228B, WWC3, VRK1, ZBTB44, MTNAP1, PUM1, FBXW7, HERC1, CSNK1G3, SMC4, GOLM2, MAN1A2, CARF, HIPK3, BDP1, TASOR2, CCDC9, SANBR, RERE, ANKIB1, SNX13, ANKRD17, CAMSAP2, ITPR2

Column: 12920_2019_616_MOESM7_ESM.docx-3-sense_gene
Genes (126): SLC25A24, ERICH1, UBE2K, RERE, RILPL1, STRN3, EXOC6B, MYCBP2, PHC3, RARS1, SCAF11, DNAI4, ZNF394, BDP1, ESYT2, UBAP2, ANKAR, MITD1, TRIM35, CGNL1, RABGAP1L, SCMH1, POF1B, GOLM2, RAB23, CLEC16A, PSD3, MAPK1, ZCCHC7, VPS16, PPP6R3, TNFRSF19, SMC1A, CAMSAP1, ANKRD12, CUL5, HECTD1, ILKAP, PALS1, RBM23, SLK, TUT4, VCAN, RSRC1, FAM13B, MED13L, USP25, SANBR, VPS13A, MORC3, YPEL2, RNF180, FNDC3B, MSH3, PARD3, TMOD3, MAPKAP1, BACH1, FBXO7, RMDN3, ASH2L, DNAJC3, SCLT1, APLF, SPIDR, TPST1, SMARCA5, CORO1C, BPTF, SMG1, KIF20B, EFCAB13, RBM33, CCDC66, WDR7, MIER1, KMT2E, TET1, HYCC1, BBX, RELL1, MGA, ZNF609, TULP4, YY1AP1, WDR20, ERBIN, ELF1, DENND4C, CEP70, FAM228B, STK39, MAP3K4, VAPB, HERC1, MAN1A2, CCDC9, CD44, SHOC2, CHD9, HOOK3, WWC3, UMAD1, SLC45A4, SP100, ARHGAP10, TRNT1, MRPL30, BAZ2B, ZNF362, PNN, EMC2, RBM39, SLC8A1, RNASEH2B, SENP6, AFF4, SDCCAG8, GPATCH1, PTK2, DEK, CDK8, SLAIN2, FARSA, PCMTD1, ZC3H6
